Paper: PMC9164022
Gene lists read by software from the paper's tables and supplementary files (Rummagene). Names were converted to human gene symbols, whatever the organism studied; row order is not kept.

Column: cimb-44-00114.nxml--Cytokine
Caption: 0.05), and these genes did not have a reduction in expression associated with age (**Table 1**)  The relationship of age and selected cytokine mRNACCL4CCL5CD70IL17BIL2RBFASLG
Genes (6): CCL4 CCL5 CD70 FASLG IL17B IL2RB
